Paper: PMC3485558 (part 3 of 3)
Source: Rummagene, which extracts columns of genes from supplementary tables. Genes are given as human symbols even where the study used another organism, and not in the table's order.

Column: mmc2.xlsx-Lysosomal_hydrolases-Gene_Names
Caption: both with and without rapamycin, and the relative abundance of each protein was quantified (**Table S1**)  Document S2. Table S1
Genes (32): EPDR1, CTSZ, LGMN, TPP1, GLB1, CTSA, PSAP, HEXB, CTSB, ARSA, CTSD, GGH, ASAH1, PTBP1, GM2A, PLBD2, PRCP, PPT2, ACP2, CTSC, GBA1, GAA, PPT1, LIPA, CTSL, PLOD2, HEXA, NPC2, DNASE2, GLA, GNS, GRN

Column: mmc2.xlsx-Peripheral_membrane_proteins-Gene_Names
Caption: both with and without rapamycin, and the relative abundance of each protein was quantified (**Table S1**)  Document S2. Table S1
Genes (57): GAK, MEA1, AP1G1, AGFG1, PLEKHJ1, OCRL, RABGEF1, GAPVD1, TRIM47, TNRC6A, PTPN23, CLTCL1, ARFGEF2, VPS45, MAP3K21, PICALM, AP1AR, RABEP1, RAB4B, PHETA2, TNK2, GGA2, DNM2, LRATD2, NAPG, LDLRAP1, KIF13A, CLTA, HIP1R, AP1S1, AP1S3, AP2B1, CLINT1, AAK1, HEATR5B, PUM1, STAMBPL1, PIK3C2A, ARF1, PI4K2B, RAB4A, AGO2, SPRYD7, AFTPH, C10orf88, CLTC, AP1B1, DERPC, CLTB, STAMBP, AP1M1, NAPA, AP1S2, SCYL2, AP1G2, DNAJC6, SYNRG

Column: mmc2.xlsx-Integral_membrane_proteins-Gene_Names
Caption: both with and without rapamycin, and the relative abundance of each protein was quantified (**Table S1**)  Document S2. Table S1
Genes (37): KIAA0319L, STX6, VLDLR, FAM234B, SFT2D3, ATP7B, KIAA2013, SLC35B2, STX16, DNAJB14, STX8, TMEM63B, YIPF6, ATP6V0A2, NAGPA, FURIN, GOLM1, ATP7A, IGF2R, YIPF2, LNPEP, VAMP4, STX10, TSPAN31, VTI1B, TSPAN13, CPD, ROR1, SORT1, TVP23B, HFE, M6PR, ECE1, TMEM230, STX12, VTI1A, EFNB1
